Paper: PMC7538855
Source: Rummagene, which extracts columns of genes from supplementary tables. Genes are given as human symbols even where the study used another organism, and not in the table's order.

Column: fphys-11-00973.nxml--Hugo_name
Genes (9): SLC1A1, SLC1A2, SLC1A3, SLC1A4, SLC1A5, SLC38A2, SLC38A3, SLC38A5, SLC6A14
